Gene lists read by software from the paper's tables and supplementary files (Rummagene). Names were converted to human gene symbols, whatever the organism studied; row order is not kept.

Genes (182): ADAM18, ADAT2, AHSG, AIRE, ALPK3, APOA4, AQP12A, ARHGEF10, ARHGEF19, ASH1L, ATG3, BEAN1, BFSP2, BNIP3, CACNG1, CACNG3, CAMKV, CCDC154, CCDC88C, CCND1, CDH23, CDHR1, CDS2, CFAP74, CHD5, CHRNA2, CLDN9, CNPY1, COL23A1, CPEB1, CPNE5, CTCFL, CUX2, CYGB, D2HGDH, DIS3L2, DLGAP2, DPYSL4, DRD4, EPPK1, ETS1, EXOC3L2, FGF22, GAK, GALNT14, GALNT9, GASK1A, GJB5, GLI2, GLIS3, GNA11, GNG7, GPR35, GRAMD4, GRIN2D, HAS1, HDAC4, HES2, HRC, HRK, HSPA12B, HSPG2, IFT140, INPP5A, KATNAL2, KCNB2, KCNK3, KCNN1, KCNT1, KIF1A, KIF26A, KNDC1, KPNA7, KRT3, KSR2, KY, LBP, LCT, LDLRAD3, LMAN1L, LMF1, LOXL3, LRRC4C, LSP1, MALSU1, MAP2K6, MCAM, MCUB, MED21, MEPE, MISP, MTUS2, MYBPC3, MYO1F, MYOG, MYOM3, NACC2, NEFL, NGF, NIBAN1, NKD1, NKD2, NOP14, NOTCH4, NPHP4, OPLAH, OR10C1, OR2C3, OR2T1, OTX1, PCDH1, PCGF3, PDCD6, PFKP, PGCKA1, PIEZO1, PLEKHA7, PLEKHG2, PNMA2, PNPO, PRAMEF20, PRKAG2, PRKCZ, PRM1, PRSS55, PTGDR2, PTGER2, QTGAL, RABL3, RAN, RASGEF1A, RASGEF1C, RBM20, ROPN1, RPS18, RPS27, S100A2, SACK1E, SATB2, SCAMP4, SCN4A, SDR9C7, SEMA6A, SHISA6, SIRPD, SIX6, SLC22A11, SLC40A1, SLC51B, SMO, SND1, SOBP, SORCS2, SRRM3, SYNJ2BP, SYT8, TAF4, TIFAB, TIMCC, TIPE3, TM4SF1, TMCC2, TMEM132C, TNF, TNS3, TOLLIP, TREH, TRIM22, TSBP1, TSPEAR, TTLL12, TTYH3, TUBA1A, USP43, VHLL, VIPR2, WDR27, WDR33, ZFPM1, ZFR2, ZFYVE28, ZNF816
Column: aging-15-205046-s002.xlsx-460_Cyt_annotation-Unnamed_20
Caption: out to be in vital genes known to be homeostatically regulated, Table 1 and **Supplementary Data Excel**

Genes (6): DLGAP2, GRAMD4, KATNAL2, KPNA7, PCGF3, RASGEF1A
Column: aging-15-205046-s002.xlsx-13_cyt_least_reg_in_young-UCSC_RefGene_Name
Caption: out to be in vital genes known to be homeostatically regulated, Table 1 and **Supplementary Data Excel**

Genes (25): ASPSCR1, B3GALT4, C1QTNF8, C6orf47, CD6, CHMP4C, EPHB4, ETS1, FGF3, FMN2, GABARAP, GAREM2, GLP2R, GNAQ, GNG12, GSC2, KGD4, KIAA0513, PCSK9, PRAC2, PRKCG, RPL22, SPACA1, TASP1, UNC79
Column: aging-15-205046-s002.xlsx-50_cyt-UCSC_RefGene_Name
Caption: out to be in vital genes known to be homeostatically regulated, Table 1 and **Supplementary Data Excel**

Paper: PMC10522373
